Paper: PMC7318635
Gene lists read by software from the paper's tables and supplementary files (Rummagene). Names were converted to human gene symbols, whatever the organism studied; row order is not kept.

Column: DGD-62-243.nxml--Antigen
Genes (5): FOXA2, SOX2, GATA4, SOX17, POU5F1
